Paper: PMC8470702
Gene lists read by software from the paper's tables and supplementary files (Rummagene). Names were converted to human gene symbols, whatever the organism studied; row order is not kept.

Column: pharmaceuticals-14-00851.nxml--Histone_Deacetylase
Caption: had the best resolution were preferred. Finally, one crystal structure per HDAC was selected (**Table 5**)  PDBids of crystals used in docking studiesHDAC1HDAC2HDAC3HDAC4HDAC6HDAC7HDAC8
Genes (7): HDAC4 HDAC2 HDAC7 HDAC1 HDAC3 HDAC6 HDAC8
